Paper: PMC5641134
Gene lists read by software from the paper's tables and supplementary files (Rummagene). Names were converted to human gene symbols, whatever the organism studied; row order is not kept.

Column: oncotarget-08-72342.nxml--Variables
Caption: overexpression was positively associated with increase of SUVmax and TLG values. VEGF IRS > **2**  Correlation between PET-CT parameters and protein biomarkersHIF-1αP valueVEGFGLUT1CAIXCLAUDIN-4c-MetBcl-2YAP-1Ki-67EGFR
Genes (8): BCL2 CA9 EGFR MET OCA2 SLC2A1 VEGFA YAP1
